Gene lists read by software from the paper's tables and supplementary files (Rummagene). Names were converted to human gene symbols, whatever the organism studied; row order is not kept.

Genes (23): ACAN, BGLAP, COL10A1, COL1A1, COL2A1, COL3A1, CXCR4, GATA4, KLF4, LIN28A, LPL, MMP13, NANOG, PAX6, POU5F1, PPARG, RUNX2, SOX1, SOX2, SOX7, SOX9, TBXT, UBC
Column: 13287_2025_Article_4215.nxml-Table_1-Gene

Paper: PMC11849328
